Source: Rummagene, which extracts columns of genes from supplementary tables. Genes are given as human symbols even where the study used another organism, and not in the table's order.

Genes (57): UTP4, RNF220, SF3B3, KDM2B, SLC30A3, KIAA0513, C16orf95, LPAR2, HSPA13, SWSAP1, SLC25A25, GAREM2, ZBTB45, RAB38, RXYLT1, SH3GL3, ACTL6A, ZEB2, RFC5, NRXN3, FAM20B, OBI1, RAB1B, N4BP2L2, NNT, ZFP64, VPS37D, PCDHGA11, SPRED2, SLC25A11, HTRA4, NDRG4, NAIF1, SRI, CREB3L4, ZNF212, PICALM, TAL1, CHCT1, USP32, CTH, NFATC3, PRPF31, FTO, FRMD4B, NEMP1, ZWILCH, MAGI2, RPGRIP1L, MYO1C, UFC1, SORBS2, MAFF, KLC2, LRRC45, FANCC, IFT25
Column: 41398_2019_550_MOESM12_ESM.docx-0-Gene
Caption: showing stronger correlation, whereas those located in between showing weak or no correlation (Fig. **S4**)  Table S4

Genes (10): NFATC3, CHST10, MAFF, ANKRD22, CREB3L4, RAB38, RASA3, NNT, CHCT1, GAREM2
Column: 41398_2019_550_MOESM10_ESM.docx-0-Gene
Caption: brain after adjustments for covariates and total number of probes in each region (Table **S2**)  Table S2

Genes (39): SWSAP1, WT1, FANCC, CHCT1, FAM20B, SPRED2, CREB3L4, SORBS2, NOX5, PRSS21, ZBTB45, MAFF, CDK14, PCDHA1, ZNF212, CHAMP1, SF3B3, GAREM2, KIAA0513, CTH, RXYLT1, ANXA2R, KDM2B, RAB38, PCDHGA11, LPAR2, ANKRD22, ACTL6A, MAGI2, C16orf95, NFATC3, IFT25, TRIM39, SLC30A3, PRPF31, AAK1, NNT, CHST10, PICALM
Column: 41398_2019_550_MOESM16_ESM.docx-0-Nearest_gene
Caption: but other genes remained statistically significant. Results for sensitivity analysis are shown in Table **S8**  Table S8

Genes (27): TMEM170B, TRIM21, RGCC, RABGEF1, ZNF772, KNOP1, ALG12, RRP7A, PECR, ZNF101, SEMA3C, ZNF493, MRPS18B, GGH, BKGD, MGAT4A, ZNF816, ZNF487, NDUFA8, CBR1, PLK3, TIPE2, TRPT1, TTI2, PEX11B, CLMB, ZNF200
Column: 41398_2019_550_MOESM17_ESM.docx-0-Gene
Caption: not have an appreciable effect on the association between gene expression and MDD (Table **S9**)  Table S9

Paper: PMC6718674
